Paper: PMC4633227
Gene lists read by software from the paper's tables and supplementary files (Rummagene). Names were converted to human gene symbols, whatever the organism studied; row order is not kept.

Column: pone.0141719.s017.txt--features
Caption: found in ‘PLS_Weights.txt’ (see S16 Text) and ‘PLS_Weights_gs.txt’ (targets represented as Gene Symbol, see **S17 Text**)  Target (with Gene Symbol) weights obtained from the partial least squares regression.The file contains following columns: (i) ‘features’→Gene Symbol of the target; (ii) ‘weights’→weights obtained from pls modeling.(TXT)  Click here for additional data file
Genes (1423): SKIL, CASP6, TLR4, TH, AR, MMP1, IL4I1, PPP2CB, PGF, GLUD1, SYT2, ENDOG, KCNK3, HMBS, CDKN2B, HAL, SP4, AIFM1, IMPDH1, KCNQ3, C1QA, DHRS3, OGFOD1, GLRA2, MR1, TAAR1, LPA, FGA, FOS, HSD11B1, PRSS1, HRH3, GABRB2, WSB1, CHEK2, CACNA1A, GLI1, ACHE, TLR9, CREB1, VDAC2, PADI4, ACE2, SOAT2, S100P, RHO, TEK, FDPS, IARS2, SOD1, PTGER2, NR3C2, BGLAP, CKMT2, TNNC2, DDR1, VKORC1L1, HTR1D, THRB, KCNK6, AMD1, FBP1, HPD, EDNRA, APRT, PIK3CA, HDAC1, DRD4, ITPR1, PPARD, NAE1, B4GALT4, MYLK, CHRFAM7A, CD3D, CEACAM1, F11, GABRB3, PLIN3, SELE, SUCLA2, TBXAS1, PTGIR, RPTOR, SERPINC1, SLC6A2, PCYT1A, GPR18, ADSS2, PIK3R2, CACNG1, VCAN, ADH1C, ACAD8, CRYZ, MGAM, GRIA3, CSAD, AVPR1B, TUBA1A, IL4, CTLA4, WARS2, SLC25A13, DGKG, IL3, CYP11B1, PCNA, ATF4, SLC16A3, AARS2, MLST8, LTC4S, POLE3, ALAS1, GHR, RDH5, SCN3A, ELANE, DLD, RDH8, GABRA3, KCNN3, GCGR, OXTR, SST, PC, CDKN2A, GRIN2D, PNP, CA2, NQO1, PSMD9, AQP1, TGFBR3, KCNN4, ASNS, OPRM1, NPSR1, PPIH, VDAC1, LARS2, CYP1B1, GSTO2, PRKCB, PRKAA1, MMUT, CSF3R, OGDH, PROCR, GET3, MMP16, SEC14L2, CHRNA6, C1QC, DPEP1, GABRP, CASP12, AREG, PDE9A, SDS, F9, YARS1, SCN9A, CCND1, RHOB, F10, F3, B4GALT3, S100A13, VARS1, CDK6, CA9, POLA1, NR1I2, FAAH, PCSK1, GBA1, IL2RB, DHODH, SLC7A8, DIRAS3, ASMT, SUCLG2, ABCC9, SCN2B, WARS1, LTA4H, GRIK2, GRIA2, SLC1A1, SLC16A7, MT-ND1, F2R, CBS, CASP7, RPS6KA3, CYP2C8, BCL2L1, CD33, IGFBP3, AMT, MMP21, ASL, CYP3A4, PGD, KCNN1, GADD45A, PLAU, KARS1, AGTR1, SLC8A1, MAT2A, PRKCA, GSTA4, GSTM2, ESR1, RAMP3, CCNA2, FLT1, LCT, SCN3B, MCCC1, TNF, SLC38A3, PDE1A, KCNK2, HSD3B1, TOP2B, PLOD1, TIMP2, IDE, FPGS, CD86, BIRC5, SQLE, JAK1, OPRK1, HTR1F, ALDH1A3, ABL1, PTPRE, PDE2A, SLC16A2, HDC, PTCH1, LIPF, CCNA1, ADA, CACNB3, RELA, PTGER3, TPO, CD55, GABRA2, BIRC3, SCN1B, CACNA1I, INSR, GLYATL1, PDE7A, PADI1, ORM2, RAC1, PRNP, SLC12A4, GPX5, TXNDC12, ABCC8, NOX1, PECR, GSTM4, GSTA2, SIRT5, TGFB1, SHMT1, NAGLU, PSMD2, ACP1, TUBB, TF, TWIST1, NPPB, PADI2, CACNA1S, MAPK7, CASP9, ITGA4, FCGR2C, SLC16A5, AOC3, LPL, CALR, KCNJ1, BRAF, ADRB1, ACSL4, SLC19A2, RDH12, ATP5F1D, AMY2A, GLP1R, PRKACA, PTGER4, TLR3, KCNQ4, KCND2, A2M, NOXO1, HRH2, CYCS, PPAT, NPY2R, CTSD, VTN, SLC13A1, BID, ARG1, P4HA2, DAO, HSD17B6, TYR, PDE8B, CANX, HDAC3, ADH1A, PRDX5, IL6, KCNJ6, CYP2B6, GLRX, TLR2, CHRNA1, CHRM5, AMBP, CA12, CASP3, E2F1, SDHA, KCNQ1, EGLN2, RXRB, SSTR1, S100A12, GOT2, CSF2RA, KCNH2, G6PD, DNMT1, NUPR1, SLCO2B1, CXCR1, PNLIP, CDC25C, ALOX12, GSTM1, SLC6A1, SLC25A10, P4HTM, AHR, IKBKB, AKR1B1, ESRRG, CHRNB4, CLCN2, ABCB1, SERPIND1, CALCR, PDK1, THBD, CCNB1, HTR3A, GRIN3A, CCN2, FOLR2, POLA2, PF4, ATP6V1B2, TSPO, PLCL1, ACSL3, ITGA2B, SLC5A6, OXCT1, YARS2, GLRB, TNNC1, SLC6A4, SNAP25, PTGIS, SLC7A9, TNFSF13B, CA5B, PDE6H, ROS1, SAA1, CACNA1D, GRB2, APOE, ITGAV, ABCA1, MMP25, IL1B, MTNR1B, RORB, CACNA2D1, DDC, S100B, SCNN1D, ALDH1A1, MMAA, IFNGR1, HARS1, KCNK1, GLDC, CADM1, DRD2, MTHFR, TUBB3, MMP7, ELOVL4, LRP1, CHRM3, TYMS, EGLN1, IL2, UCP2, SCTR, PTGDR, GSTA3, IVD, IMPA2, FARSB, ITGB1, TXNRD1, MTR, FABP2, CACNA2D3, SMPD4, GABRA6, AKT1, MCCC2, HPGDS, TNFRSF1A, GSTM5, ASIC2, SRPK2, KCNJ3, PTH1R, PHB1, ASRGL1, FDX1, SERPINF2, HTR1E, ASIC1, CHRNA7, TCN1, NR0B1, DHFR, PLG, SP1, AKR1C3, LIAS, OGFOD2, PRKCD, DDIT3, ALDH1L1, MMP14, MDM2, MAPT, C4B, ERBB3, TSHR, ADSS1, KCNQ2, MMACHC, PLD1, TUBG1, GCAT, POLE, ADRB2, SLC2A2, MAOA, FOLR3, HBA1, THRA, SLC7A4, SLC13A3, ATP8A1, MMP9, KCNN2, MAT1A, DARS1, TERT, LDLR, PMAIP1, SRD5A2, RAP1A, DCK, ESD, PLA2G1B, HNRNPA2B1, SLC19A3, ERBB2, RHOA, CCN5, GPX7, CD52, CHRNB3, S1PR5, BCAT1, SNAI1, MTFMT, MTTP, ITGA2, SRR, DPYD, MTHFD2, EPRS1, GRIA1, GABBR1, PDE4B, ALOX5, MAPK3, GRIN2A, SLC18A2, MYC, TRPV3, CFTR, MMP27, HSD17B1, CCNE1, CHUK, SDHB, BBC3, MMP8, PPP3R2, CDKN1C, KCNQ5, KCNMB2, PARS2, FXYD2, ADRA1B, CDK15, SLC22A4, HSD3B2, GCLC, CNR1, SOAT1, RFK, CPS1, DEPTOR, GABRG3, L3HYPDH, CASP8, ITK, PKM, TP53, GAA, SLC6A8, TGFBR2, AMN, ACSS1, PAM, PDE8A, PCSK2, GSTK1, IGFBP7, GNMT, SLC12A5, ITGB2, SLC6A7, VAMP2, ALPP, HSP90B1, LYN, CYSLTR2, SLC6A9, SMOX, BDKRB2, SLC25A29, CROT, SSTR2, CDH1, SOS1, TMLHE, GJA1, SLC25A4, CD44, CALY, AKR1D1, PTGS1, ODC1, CPE, AFG3L2, OPRD1, POLE4, IGF1R, ENPP1, SOD2, MAP1A, HTR6, SERPINB2, HPN, ANPEP, NFS1, ACVR1B, FKBP1A, PTPRS, PYGL, SRC, ALAD, PCCB, PDXK, PDE7B, BECN1, ST14, GABRA1, MAOB, MTHFD1, CRP, AGT, RDH11, ATP1A1, FLT3, RRM1, HTR2B, FASN, GRIN2B, AKT1S1, RBP1, HLCS, CA1, TFDP1, MMP2, RARRES1, KDR, ARAF, IFNAR2, HINT1, RET, MGST1, GLUL, TSPAN1, FGG, CD1A, TUBB4B, FCGR2A, TPK1, NGF, PLA2G6, GPT, MMP3, PISD, TOP1MT, APAF1, YES1, NARS2, PPIB, RRM2, CACNA1H, ESR2, GPX6, PDHB, SLC25A15, ADK, CLCNKA, SEC14L4, FSHR, CUBN, ALDH2, ACADS, SERPINB6, SULT1E1, RRM2B, CYP17A1, PARP1, ITGAL, CSF2RB, TUBE1, GRIK1, ROCK1, GNG2, CYP1A1, FASLG, GLRA1, GATA1, TUBD1, MMP10, FCGR3B, GUCY2C, FGF4, MTAP, GART, GRK2, TFF1, UGCG, RB1, COL2A1, CDK4, CDKN1A, OXT, RAMP1, FN1, SLC7A3, MS4A2, C1QB, ASPA, TNFSF11, TRADD, IL6R, LHCGR, TLR8, SCN1A, ALKBH2, NOS1, MMP26, NFKBIA, KDM5D, FGFR2, FAS, SLC12A2, PAH, SLC25A20, PADI6, MMAB, PTGDR2, TP63, CACNA1F, FCGR1A, CES1, FYN, MGMT, MMP12, NNMT, MPO, CD2, SCN2A, NFKB2, SCN4B, CXCL12, GRIN2C, PTK2B, GABRD, KIT, GAMT, HSPA4, CCND3, IGF1, AGXT, SERPINE1, PLOD2, METAP2, SCNN1G, OTC, APEX1, PIK3R1, RARA, DHRS4, COL1A1, EDNRB, OAZ2, SEC14L3, F2, ANXA1, SPTLC1, F7, VWF, CCL11, S100A2, PTK2, PIK3R3, ERP29, FGF2, PPIC, TFPI, NFE2, ADCY1, CHRM1, RLBP1, CDK9, PCYT1B, TAT, HIF1A, MAPK1, ACADSB, XIAP, SLC7A1, RXRG, SLC12A3, ACOX1, PLA2G4A, SCN10A, P3H3, CA10, KCND3, GGCX, GRK3, MT-CO1, SLC22A8, CCL2, DPP4, MMP11, SLC22A5, GGPS1, GABRA4, ABCC2, CDH2, PRG2, NDUFC2, PTGER1, CHRNA9, SHMT2, MTNR1A, CARTPT, ABCC1, M6PR, IMPA1, HTR1B, P3H1, PAICS, MAP2K1, PIPOX, HTR1A, SLC16A4, ATF3, MS4A1, GABRQ, IFNG, RPS6KA5, ATP6V1A, CRAT, SMPD3, SCN5A, PSMB2, CHRNE, C4A, SLC1A4, BBOX1, MMP19, TNFRSF10A, NFKB1, BCL2L11, PRKAB1, CYB5R1, AVPR2, MMP17, PHYKPL, SERPINA5, GSTT1, PHYH, CA3, C5, CD70, CACNB1, ALKBH3, SLC25A12, ICAM1, POR, PON1, MAPK11, ID4, REN, COL3A1, KCNH6, PTGS2, RBP3, GABRR1, IL3RA, CA5A, SLC22A6, CCKBR, PRKDC, MAP2, P2RY12, TRPA1, CA6, AARS1, SCARB1, SDHD, CA13, MUC2, GLP2R, KCNJ12, PGR, ADORA3, LRAT, FCGR2B, GABRR2, NOS2, VCAM1, HRH4, GSTO1, JAK2, PDE11A, C3, SELP, PADI3, RNASE1, TOP2A, PDE4A, FLT4, JUNB, BCL2, FPR1, ASGR2, ALDH5A1, CACNB4, HPRT1, BCHE, SDC2, BAD, SI, SLC12A7, DDAH1, LCK, CHRNA4, FGFR3, CA7, S100A1, NTRK1, ACY1, SPTLC2, FADS2, ACADM, AMHR2, GRIN3B, SLC22A11, VDAC3, BAAT, CYB5R3, CHAT, CXCL5, STAT3, CYP11A1, PIK3CB, ATF2, CRBN, KCNMB4, RXRA, SCN11A, CA8, PTGFR, CHRNA5, LDHB, CAMK2G, IGF2R, RYR1, PPIF, PANX1, AVPR1A, CRH, POLE2, GRM5, ADORA2A, OAZ3, UGT1A9, PDGFRA, ATIC, VAMP1, IARS1, NPR1, FOXM1, P4HA1, IFNAR1, ACVR1, GLRX2, EGF, SLC25A5, CTH, EGFR, SLC23A1, DDAH2, GABBR2, PPARA, FTCD, CDK7, CYP3A5, LOX, ATP4A, LCMT1, HSPB2, OXCT2, B4GALT1, ADRA2B, PDE4D, KCNE1, CA14, ITGA5, ADRB3, RAMP2, P2RY2, ASPH, TPR, PYCR3, NOS3, PLAUR, CD3G, RAF1, DLG4, CACNA2D2, TOP1, HMGCR, GABRG1, SSTR5, CHRM4, AGXT2, KCNJ11, EPX, LIG1, TARS1, MGST2, OAT, PRODH, TIMP1, PLA2G2E, RPL3, SMO, SLC32A1, C1R, PLD2, CHRNA3, CYP2D6, KCNH7, TBXA2R, TLR7, ABAT, SCNN1B, CYP1A2, FADS1, GABRG2, GPT2, CACNA1B, CASR, GPX8, PROZ, GLYATL2, CHRNA2, BAX, POMC, CARS2, TAS1R2, MGST3, RAD17, PPIG, CDC42, GCSH, GSTA1, ACY3, HTR4, SMS, TNFRSF1B, PDE6G, SULT1A3, PDE4C, IL2RG, WEE1, ACACB, FCGR3A, PLA2G2A, FGFR4, PIM2, TRDMT1, SUCLG1, CYP51A1, CHRNG, CPT1A, EGLN3, XDH, CTPS1, KLK3, PLOD3, SIGMAR1, HTR2A, HBB, KCNK9, ADORA2B, MCL1, TRIM13, TGFBR1, SSTR3, HCAR3, LIPT1, RARG, CXCR4, RETSAT, SLC16A6, KRT7, NTRK2, FARSA, OAZ1, PPIA, CAMLG, GCDH, BHMT2, ALDH1A2, PHOSPHO1, CD3E, EGR1, HDAC2, RNASE3, SLC12A1, FDXR, PTPN1, FADD, IMPDH2, CCR5, ADRA2C, NT5C2, PTGR2, LARS1, GRIN1, KCNMA1, ADRA1A, RPS6KB1, GABRA5, PKLR, HBG1, ACE, NCAN, CALM1, HAGH, DRD1, GCLM, PPP2CA, NDUFS1, HSPA5, BIRC2, HNMT, KCNA4, MAP4, CDH5, LMAN1, CYP11B2, NT5E, ERO1B, HDAC9, CTNS, BHMT, FGFR1, GP9, TPMT, PYCR1, C1S, SLC36A1, SLC6A14, CAT, HDAC6, BNIP3, EPOR, CTNNBIP1, CDK1, VDR, DIABLO, MCFD2, AKR1C2, MMP24, PSMB1, B4GALT2, HCAR2, GSTP1, HTR7, GSS, MC2R, PDGFRB, GLRA3, TNFRSF10B, NR1H4, F5, MMP15, IKBKE, SRD5A1, JUN, MMP20, COMT, CSF1R, P3H2, ADORA1, ACACA, SLC16A8, CKM, SLC7A2, SLC13A2, SLC6A3, ACSS2, TUBA4A, KCNJ5, SDHC, TNK2, CP, DUSP10, MME, NPR3, PDE3A, TACR1, GLYAT, PROC, HLA-DQB1, NR1H3, NRP1, FTH1, CPT2, MTOR, FGF1, ADH1B, NEU2, IL2RA, F8, CCKAR, FTL, PROS1, IL11RA, GNRHR, PDPK1, SLC7A11, ARG2, IL1R1, DRD5, CDKN1B, LYZ, GHRHR, AGTR2, HSPB8, BCAT2, CA4, MPL, LTA, NPR2, SLC3A1, FGB, CYP19A1, PLPBP, CCND2, THNSL1, SHBG, DGKD, POLB, NISCH, SPDEF, CSN2, ALAS2, ACVRL1, CD163, ACAT1, GSTM3, PSMD1, NTSR2, S100A4, FFAR1, SCNN1A, HSP90AA1, EDN1, GGT1, TNFRSF8, GPX4, CACNA1G, NR3C1, IFNGR2, CASP2, MET, CA11, GPRC5A, MT-CO2, CACNB2, ADM, GSTZ1, DBH, PPARG, MAEA, CAD, HLA-DRB1, IGF2, CXCL8, PLAT, KLK1, FCER1G, MMP13, PRKAB2, PYCR2, ALPG, ITGB3, GSTA5, ADRA2A, TRPM8, CHD1, CACNA1C, CYSLTR1, SP3, SMPD1, SOX9, PDE5A, RDH13, LCMT2, BAK1, CKMT1A, PDE1B, CARS1, KYNU, ATP2C1, CHRM2, WNT5A, CYP27B1, EPHA2, AURKB, NEU1, MTRR, LIG3, CD247, MMP23B, RDH14, SCN4A, SV2A, HCK, DRD3, ASS1, CFLAR, IRS1, SLC12A6, KCNMB1, DARS2, PROM1, ABCG1, ACSL1, PIM1, SLC25A2, GSK3B, STMN4, NAGK, CLEC3B, GABRR3, GABRB1, TRPV1, NID1, CNR2, ANXA2, MAPK8, PRKCQ, RENBP, CKB, CHRNB2, PTPN4, BLVRB, PRLR, TPH1, PTDSS2, CASP1, ADRA1D, GPX3, HTR2C, JAK3, CMPK1, MAP2K4, NARS1, PDE10A, BACE1, TUBB1, KCNJ8, GLO1, CTRB1, HSPG2, KRT12, KRT8, MMP28, CD80, HLA-DQA2, STAT5B, SLC6A5, GABRE, IL5, SLC18A1, NFATC1, FCER1A, ABCB11, LRP2, GATM, SUCNR1, SLC25A6, FARS2, CHRNA10, FOLH1, GPX1, GPX2, PTDSS1, PLK1, NPC1L1, CDO1, QPRT, PRKCG, NQO2, CHRNB1, COL1A2, ABL2, TARS2, VKORC1, RARB, SLC1A5, NAGPA, GSR, AKR1C1, HRH1, GOT1, GATA2, SLC2A1, SLC16A1, KCNA1, CDK2, UCHL1, DGKA, SLC9A1, CD4, PLCG1, PIK3CD, BCL2L2, PCCA, HDAC8, GFER, PDIA3, GUCY1A2, VEGFA, PSMB5, KCNMB3, SYTL4, CHRND
